Paper: PMC6273610
Source: Rummagene, which extracts columns of genes from supplementary tables. Genes are given as human symbols even where the study used another organism, and not in the table's order.

Column: molecules-21-00678.nxml--Target_1
Caption: of a single GT. A brief description of high frequency targets was given in **Table 2**  Predicted target information of GTsCYP2C9CDK2KAT2APPARGPTGS1MAP2K1CYP A4HSD11B1PDE 5APTPN1SykLckMETChk1Pim-1CDK5Ptgs2NR1H4FGFR1
Genes (5): CDK2 CYP3A4 MET MT-CO1 PPARA

Column: molecules-21-00678.nxml--Target
Genes (13): CDK2 CDK5 CYP2C9 CYP3A4 FGFR1 KAT2A MAP2K1 MET MT-CO1 MT-CO2 NR1H4 PDE5A PTPN1

Column: molecules-21-00678.nxml--Gene_Name
Genes (12): CDK2 CDK5 CYP2C9 FGFR1 HSD11B1 KAT2A MAP2K1 MET NR1H4 PPARG PTGS1 PTPN1
